Paper: PMC10719518
Gene lists read by software from the paper's tables and supplementary files (Rummagene). Names were converted to human gene symbols, whatever the organism studied; row order is not kept.

Column: main.nxml--Marker
Caption: antibodies diluted in blocking solution. Details of the primary antibodies used are listed in **Table 1**  List of Primary AntibodiesNFHTyrosine HydroxylaseCGRPTRPV1ParvalbuminTRKBGFAPAlpha-SMAPGP9.5
Genes (5): NEFH UCHL1 NTRK2 TRPV1 GFAP
